Gene lists read by software from the paper's tables and supplementary files (Rummagene). Names were converted to human gene symbols, whatever the organism studied; row order is not kept.

Genes (1715): NRF1 TGFB1I1 PTPRS ESR1 AFAP1 ETV3L NEMP1 ITGA1 KNL1 HECW2 HECA TNC AVIL ACTL6A TSEN2 FOXD3 NRAS COG2 RUFY2 BLM FSIP2 C6orf132 AP2A1 SNX25 ACTG2 PDCL2 CLUH NLRP14 ASH1L STAG3 TMEM74 LFNG SPHKAP KDM2B ADAMTS2 PAX3 ADCY8 DNER OPN1SW SLC1A5 PBLD PPP1R9B CCDC157 SIPA1L3 AP3B2 CTNNB1 SYN2 CCHCR1 GRIN3A GRM3 KRT19 ANKRD44 RHBDF2 ZNF445 WASHC5 KCNQ2 KMT2A TNNI3K SDCCAG8 MNT NPAT AGPS PANK4 HCN4 GRIK5 SUCLG1 AGPAT1 RNF151 PSMD6 PPP6R2 BLTP1 TMEM63C YY1 NLRP6 ATP1A3 PIWIL2 JOSD2 KPNA6 POR KCNK3 ZNF395 POU3F1 C3 TMEM79 SLC31A1 ADAM22 KLRD1 PHF23 UBA1 PEX5 FRY DNAH9 TEX15 USPL1 LAMC3 KLC2 ULK2 VRK2 ZSWIM8 NBEAL2 GNAI3 ERN2 GJA10 COL22A1 AFM FAM13B LIPE DNAH7 POU3F4 RPE65 KRT9 SLC29A3 ABCC12 SIX3 PGD FUT9 SRRM2 FBXO32 DZIP3 XRCC5 POLDIP3 LRRC8D TECRL PHLDB3 TTLL10 OR6K6 TIGD5 CD2AP MLC1 CNOT12 LMOD3 TOP3B KDM6B MCM3AP CCNG1 KDM5A SOCS5 SPEG CTSO CGN RFESD ZNF239 MAPK1 LEPR OBSL1 SGCD MNX1 SLC2A9 RRP1B OR2T27 CDK5 HAND2 SOS1 IGDCC3 FTSJ3 TMEM82 POLR1A RIF1 DGKH ANKK1 SMARCC2 BCOR FLI1 ENTREP3 FBXL2 ARHGAP31 APOA4 CD3D SUPT20H ZBED4 C1S ABCB1 AKIP1 ARHGAP23 NRG2 NKX3-1 SLC41A1 FSTL5 C2orf80 TRIM72 BICC1 FAF2 NXPE4 HTR1E COL24A1 ANHX TNFRSF19 TNFRSF25 HIC1 CASKIN1 ZNF236 MLLT10 GOLGA3 DENND4A TACO1 PERM1 JAKMIP1 PLXNA2 SEC14L1 PPP1R18 ZNF831 ABR DDAH1 DNAJC6 FAM171B ATP1A2 CORIN FZD2 PLD5 APEX1 LIN28B DUSP5 DACH1 MYO16 ZNF169 INPP4A RAMP1 CYP21A2 SPAST DRC11L ST6GAL2 KCNA4 HRH4 SLC24A2 HDAC9 MX1 EVC2 DNAJC5B DENND6B TMC3 ADCY10 CAND1 EIF4G2 WNK2 HIVEP1 SV2A GRK5 GJB4 DMD TIGD6 PTH2 LCORL EGR2 PPP6R1 SV2C LZTR1 CEP170B SCAPER MEGF8 CNTN3 TSPOAP1 TCF20 TCF7L1 CCDC158 PTPRZ1 ANKRD34C NAGPA NFIC PARP15 PTCH2 PTPN6 CADM3 CARMIL1 KPNB1 OBSCN SLC45A4 MCPH1 IKZF2 CEP250 CASP8AP2 ACTL9 CASKIN2 CREB3 ZBTB17 SLC6A14 MYO18A ADH6 STK31 THEMIS2 CDK9 CYB5R3 COL4A6 ADIPOQ TCAF1 SETBP1 LRP3 CDH18 HMGCS2 RIN3 GIGYF2 WSCD1 VCAN ZNF792 KLC4 SP9 PARP1 PARD3 SCN3A CFAP61 CAAP1 UBQLNL OTOG TTC3 CDH6 ZNF407 NUB1 CD99L2 ERBB2 NRK ROBO3 EDC4 OPLAH PSKH1 TIE1 LCT AP3D1 AFTPH CHPT1 ZFTA DSG4 RRS1 ATP7A TRIM45 KIF17 USF1 SORCS3 ILF3 L3MBTL4 RPS6KB1 PELI2 HSPA1L C12orf60 MYOM1 ADAMTSL2 PSMB3 IRS4 COQ10B PHC1 VPS13A RIPOR2 PRMT2IP ZNF829 CLPS RCN1 ARSD FLNA ARSB HSF1 OR11H6 RNASEH2A ITCH FAT4 NRXN2 AKAP11 ZPLD1 MCUB UBR1 ACP5 PEX19 PRDM13 DHRS11 C2CD5 CRB1 ALLC BTNL9 NSUN7 OXR1 SFRP4 UGGT1 TSHR KCNS1 LRIG2 DRGX FAT1 TFR2 ANKRD33 BTBD7 ARFGEF2 MOK ITGA4 WNT9B EIF2A DNAJB5 RINT1 MACF1 CTNNAL1 JCAD ALKBH4 TGM5 RFX6 ACVR1C MEX3B IRS2 PCSK5 KRT39 VPS13C AP3B1 VCL LCOR UCN3 THBS2 ACIN1 ADGRV1 SACK1D NPHS1 GORAB RESF1 PLCG2 HIP1 ADAM7 RGS14 CCNB3 SPMIP4 SP3 HSPBAP1 IRF2BP2 CRACD ITGB6 LIN9 PCDH12 DIAPH2 MXRA5 ANGPTL5 AMBRA1 TFEB TJP2 JUNB ROBO4 MPEG1 RASEF SEL1L3 TRPM7 HELQ ADAMTS8 GANAB AKAP10 WDR11 CPO EPS15 TAOK3 RB1 MS4A15 ZNF354C TRRAP IP6K3 GTPBP6 SLC36A2 KRTAP27-1 RSBN1 RALGDS RPL8 MCAM GALNT17 MAN2A1 ANO8 IQCB1 ELN BTG2 TMEM52 IKBKE PIK3R6 TRIM58 CALML5 CACNA1F ARSH TRIM10 MRC1 SIRT7 GCNT4 GADD45A CCKBR UBQLN3 ADGRF4 SYTL5 ATG4D VASP RALBP1 SRF PALD1 SLC38A6 MASTL SACK1B FBN3 SEC24C TOMM70 ABCD2 CASR POLR2B TMPRSS15 BBS2 CACNG6 LIF DST GPATCH8 RNF19B NCBP1 EPHA7 MYO9A CTTN HOMEZ DYNC1H1 DOP1B MOCOS FANCM ABCA1 SLC71A2 ADAM23 C1R LRP1B GUCY2F PRKD1 STAT3 KLHL27 VPS36 CSMD3 IL1RAP OR10S1 AMER3 EFCAB8 EXOC7 AK9 DNAH6 NETO1 FARP1 GLIS1 OR51B5 CDH8 ABCB4 NAV3 GRIK1 ARX XPO1 CCDC180 FZD9 SYTL1 PTGFRN LRRC32 CDH7 XRRA1 HS3ST1 PBRM1 MED25 MAPDA LRRC27 SYT11 NEXMIF ATP1A4 EXTL3 GABRA4 STXBP5L ARFGEF1 RILP DENND3 CHCT1 SACK1E CHMP7 KIAA1671 PLPP3 N4BP3 FPGT SAMHD1 RBM23 CD93 ADGRF5 PEG10 TAF5L COG5 ECE1 MYO1H HTR1D ITPR3 LLGL1 LRRN4 SERPINC1 DIDO1 PREX1 F10 SIN3B RHBDD2 SOX1 DNAJC10 COL5A1 PIK3C2B MYH7B MRPL28 RALY HHLA1 KIAA1210 BCL11B SPNS3 TNRC18 KCNG1 ADGB RGSL1 CCDC33 TNS1 C10orf71 FAM135B SEZ6L KCNB1 CROCC ALDH3A1 AGT DNTT AFG1L KCNK17 KLHL6 ADAMTSL4 GPR88 DOCK1 RTL1 LAMP2 SYCN TRAPPC8 PITPNM3 DOCK10 PLEKHG2 MON1A GDF5 TBR1 RBM14 MYBPC2 C1orf56 SPAG17 MORN1 FUT7 KCNJ4 KANK4 HEATR1 YARS1 SIK2 ZFAT SH3TC1 LSM10 WDSUB1 CFAP65 BRAF HEPH PAPPA2 ARAP2 ZBTB46 ZNF630 THRA PRSS23 ZNF683 SLCO4A1 UMOD POU2AF1 DCC JPH3 TMPRSS9 SERPINE3 NEDD1 FASN ALDH16A1 TMPRSS11A TRMT9B ERCC6L LRRC66 IL4R TNPO1 LGR6 ZNF624 CPA3 CNTNAP5 BBX KY ATG4A STXBP4 PADI1 ZKSCAN2 OR2B11 DAO MED15 CIMAP1D KREMEN2 CEL DDX3X WLS FREM2 CACNA1E E2F6 VWA8 PROCR TAS1R2 LMO7 MX2 ARID1A GC KLHDC4 PALM2AKAP2 BMPER DYNC2H1 PTPN21 SLC15A1 PCDH19 PIK3CA PDE7A CLDN17 SPTB CRTC3 LRRC7 SHC4 DGCR8 LDB2 PPM1L ERC2 ASXL1 CHRNB3 FAM222B ARHGAP29 ENTPD5 XPC SPATA6 LIN28A LAMA1 JAK3 GRIA1 CDK4 SRGAP3 C5orf22 DBP FGR NTSR2 CYP2S1 KDM8 RP1 ZFR TBK1 KCNJ16 KIF26A LMNB2 KIF12 MELK MDN1 TYRP1 OPHN1 PLCH1 PROC CERCAM TRAPPC9 MST1 EPM2A PIK3CD KDM4C EFL1 ITK GNAS LGSN FGA KCNJ3 KIF26B VAC14 ZNF853 SYNE2 SEC31B SLC26A9 A3GALT2 NOTCH4 ANO2 TRPC4 TMEM266 PARPBP TLCD5 PKHD1L1 ST8SIA4 KIAA1191 TMEM255B IL7 CTF1 SHISA6 ADAM21 ARHGEF10L CHERP DIPK1C GARIN3 CRIM1 ZFP36L2 COL11A1 TIAM1 GNAO1 WDR27 AKAP6 DPYSL2 RPGRIP1 DENND2D WDR3 SLC30A4 DRC5 XKR9 RAB11FIP1 SYNPO2 KRAS PTPN23 PAK5 NUBP1 BEGAIN CUL4A CXorf58 KIF18B BRWD3 SUPT5H COQ5 SLC39A13 FECH LGI2 OR6Y1 ZBTB20 ARPP21 TOPORS LIPH GABRD APOA2 ALDH1A3 RRAGD ADAMTS16 TLE3 LRRIQ3 EPHA6 CRPPA AGFG1 IRF6 MATK SYT13 PRR12 CSMD1 FZD5 WAPL LHFPL2 SACK1G DCAF10 BEX3 ST6GALNAC1 ISL1 ADGRB1 MIS18BP1 IGF1R PXDC1 ZNF609 MYH4 INPP5D ZP2 TNRC6B OR10D3 TNFRSF11A EIF2AK1 MYT1 TSPAN10 ACE2 ENPP7 HJURP ADGRL4 DOK3 MORC1 PTPN14 PAX9 ADAMTSL5 CYB561 SLITRK3 SEMA3E DIPK1B OTUD6B MSL3 LINGO3 MIB2 OGDHL HDAC7 ADGRG3 RBM47 EPS8L1 CACNA2D1 ZDBF2 MAST4 KLHL1 F8 PAXIP1 PAPSS2 FBXL5 RNF157 FZR1 GMNC ECEL1 SPON1 ZNF804A SORBS1 CSF1 MGAT5 GLP1R LINGO2 DNPH1 TOGARAM2 B3GNT3 DENND4B FBXO41 MADCAM1 STAG2 SLC25A37 MAGI1 KCNQ3 TENM4 B4GALNT3 DLGAP1 SCML2 SLC8B1 KCNN3 ANKH SOX12 MOGAT3 PODN ARHGEF33 CCM2 DENND1C PXDNL PCNT ZNF292 HTR7 ACMSD KCNG4 WDR41 BLVRA PDZD7 BYSL GABRA3 PCDH10 TGM6 AGBL3 RREB1 MTSS2 CASP6 ANKRD66 ENOSF1 CYB5D2 SLC6A2 KLHL10 TET1 MROH1 MYCBP2 LRWD1 VSTM2B POU2F1 ZBTB7A GALNT8 NLRP13 SAP30BP CACNA1S SLC30A6 AHCYL1 RNF114 ACTN2 ATP6V1A CNTN6 SLCO1A2 RAB25 EPHA3 CHD2 COL14A1 RPH3AL KTN1 MCAT MAFF ZNF638 CACNA1D TGM7 FBXO24 NAALADL2 ZNF280D KMT2E SRGAP1 PRPSAP1 EPS15L1 C2CD4C C8A ANKFN1 HCN2 MISP ZNF358 PP2D1 SLC7A6 TRIOBP PDIA4 ACOX3 RPS6KA6 KCNA10 ZNF786 ANKRD17 IRX4 DVL1 SRPK2 SDCBP2 MUS81 NDUFV3 CREBBP NOC4L HDC ICA1 ACSM3 PTPRJ RASA3 GPX5 TRHR P2RX6 PARP4 MYH3 ADAMTS20 SLITRK5 FRS3 VPS13D FREM1 MCF2L2 MYO7A EDEM2 TRABD2A PKD1L1 RGS6 SLC3A1 ADAMTS17 YES1 ALG11 ZBTB10 CFAP251 TMEM59L ST7 RND1 ILDR2 SEMA3A INTS2 SRRT BRCA2 ADAMTS18 TMEM179 OR51T1 KIDINS220 ILDR1 GTF2I SLC33A2 ALS2CL CFAP20DC LGI4 ARHGEF6 COQ6 IBA57 LAMA2 GAS1 RHOA CPT1C FAM193A PAPPA PALLD GRK4 CACNA1B STIM2 KDM4B SMARCAL1 BRWD1 SLC33A1 ABCB7 PIK3R1 TJAP1 SPPL3 LOXL4 SAXO1 MYH14 TMEM164 SHANK2 FGGY TCAIM ARMH4 CELSR3 HPCA SMG1 PPFIA1 LDLRAD4 EFHB SACK1H LRP1 PRR16 DENND5A TMEM108 ARAP3 KMT2D KCNE5 SLC22A8 APOBR SLC22A12 BTBD10 FGFR1 MAZ OR8S1 CCT8 NTN4 TM9SF2 C1QTNF5 RAI1 DNAH11 ADAMTS5 HLF WRAP53 MTMR4 ABAT DSP SCN7A REXO5 SLC25A25 ONECUT2 PFKP GABRE GALNT12 RBP4 ZNF614 NEDD9 SOX5 BECN2 TLR10 TLK1 ADAMTSL1 GRIP1 FRMD7 CAMSAP1 DRP2 SLC6A19 STRIP1 MRPL4 STK17B CHEK2 GCNT2 PITPNM2 PHKB ZFHX4 KLHL22 ADCK1 BNC1 HP1BP3 PLBD1 TCF23 EXD2 CDC42BPB SMARCA2 TSHZ2 USP25 LAMB3 DRC8 LAMB2 USH2A TLL2 TRPM6 EIF1AX MLXIP PPP1R1B BPTF F13A1 ACVR1 RBM12 ALPK2 GRM6 ANTXR1 ASB15 MIP MAPK4 UBXN7 ZMYND15 DDR1 CC2D2A POF1B RTL9 TMEM132D INHBA RFXAP CHRND ERBB3 TET2 NCAM2 NOD1 ABRAXAS2 ANKRD9 PGBD1 PCDH17 MUTYH CFAP107 AMOT YLPM1 ZNF404 ASXL3 ZNF684 FBN2 CPSF7 EPHB1 ZNF444 COL4A4 SLC25A21 ZMAT3 LINS1 MPDZ CBLC ZNF496 EFNB2 COL7A1 MED27 ZFHX3 ZDHHC23 LYN TTN FAM89B LRRC74A ZFPM2 LARGE2 KLHL5 EPHA2 DCDC2B MYRF RGS22 OR6C76 PRSS57 ABCA12 ZBTB48 HERC1 TMCC2 CAPN9 RELN CADPS KSR2 DSE MAPKAPK2 NWD2 DSCAML1 ESRP2 CD163 DERA RYR2 SALL2 CNTN2 NECTIN4 TOPAZ1 BRINP2 COL5A3 ADCY1 PRKCB PPP2R2D SHROOM2 WDFY3 TTI2 SLC44A1 FBN1 GTF2F1 TENM2 PDE8B EMD PKHD1 DAB2IP AFP CDC45 SALL3 ITIH1 PTPRH AKAP4 PUM3 SORT1 HLX UPK1A GRIN2A SHROOM3 OR2W1 FNBP1 KRT5 TEP1 TREH TMEM151A SIPA1L1 RAF1 TENM1 NEUROD4 RACK1 CDON DNAH5 SERPINA4 NPR1 ZBTB4 HELZ THAP11 OCSTAMP PIEZO1 GALNT18 MIGA1 GNL2 GRAMD4 STXBP5 ATP8B2 ECE2 ZC3H8 MPP4 TUBD1 RAPGEF4 ANAPC1 DNAI2 PARP14 MMP8 PCLO OPN3 C19orf44 VPS53 SACS DHRS1 SIM2 DACT2 HDX ADORA3 EPS8L2 BCORL1 FRYL DYNC2I2 CLDN3 BAZ2B EPHA1 ATP6V0A2 MIPOL1 PLA2G10 DNA2 COL4A1 ZIC5 SLC2A12 KCNT1 C15orf61 EPHB6 ALCAM FOXH1 CPNE5 MYO3A MTDH SEC16B MDGA2 FKBP8 NF1 TNR ANGEL1 TG PIK3CG ARHGAP28 RABGAP1 PLEKHG3 BACH1 BRD10 LAMA3 CHRM3 ITSN2 JAG2 DSG1 RNF213 TMPRSS11F E2F2 DDC KIF1B CPNE3 PLCL2 PLXNC1 BEND3 KRT78 ZMYND11 SLITRK1 NSDHL ARHGEF10 ADAMTS7 MPI ARMCX1 KCTD8 PKP4 RNF111 FAM234B SIPA1L2 FBH1 TBC1D9 RAB11B ANO3 TRIM9 DIAPH3 SENP8 WNK3 MTUS2 ZBTB7C TBC1D2 MARF1 PREX2 ANK3 UROC1 ASPM CLCN4 CEP290 EXOSC3 ABCA13 B3GAT1 TNXB SH3PXD2A ASZ1 IQGAP3 SNX18 VPS54 CNP CRACR2A MAP3K9 CFTR LURAP1L IPPK AMOTL1 PTEN GLT1D1 F5 OGFRL1 MORC3 CFAP46 STAT1 LRP8 KCNV1 OR8G5 TXNRD2 SULF1 PRRC2C ATP2C2 NGEF THYN1 C10orf90 NTAQ1 KIF21B AGTPBP1 POU3F3 SHC3 FAAP100 F7 SCGN ARIH1 PLCB3 PADI6 DYRK1A BTAF1 ANKAR WNT7A CSRP1 SLC16A6 DISP3 STS IQSEC3 OSGEPL1 COL27A1 DCHS2 DOCK11 ARHGAP4 OLIG2 CDR2L SLC22A6 DTD1 INSC HDAC8 KIAA0232 ADAMTSL3 MGAT4D SPRED2 MFSD2B SLITRK2 MAT1A PRICKLE2 DGKD TERT PATJ SEMA5A DPP10 CHRNB4 SEPTIN8 RUFY1 REC8 HELZ2 TCF4 PHF2 NUP98 NAV2 CNGB3 NLRP3 C2orf69 BMP2K LHX3 ADCY4 SLC17A2 SLC9A7 HR EPG5 EMILIN1 RPH3A TAFA5 LRATD1 LMBRD1 CARD11 PHACTR4 SBDS LCTL CCDC6 C17orf75 CHRNA1 WDR24 HTRA3 DNAJB2 RIMS2 ST6GALNAC5 ARHGEF28 TMEM187 CDH1 SRSF9 ANKRD12 TXNDC15 ZFP64 CSK TXN2 YJU2 PHEX ASPSCR1 UQCRFS1 WNT2 EBF4 DSCAM PTPN1 HGF TANC2 FOXJ1 FRMPD4 MRPL19 ATG16L1 SOAT2 MYO18B KRT25 CRMP1 UNC13D SYNGR2 C22orf31 FRS2 TP53 HCLS1 ANKRD35 CNTNAP4 SHD FHIP1A CFAP157 ROS1 OTUD6A GTF3C1 PNN BMP2 LRRC26 COL6A6 MICAL2 DUSP4 RUSC2 CSMD2 KIFC3 TIGIT SMC1A ZNF644 RNPS1 PKDCC GSDMC CDH4 SAFB2 SLC1A6 CHST2 COCH CYP2R1 FBF1 PI16 PTPN11 PSME4 DISP2 NYNRIN CD27 ASIP DDX60 ZBED2 CTR9 NCK1 OR10K2 TLNRD1 PHYHIP PRF1 PLA2G15 NXPH4 CLK1 ADA2 MARK1 KDM5C OR51G2 ENG LRRN1 MLST8 GSX2 TONSL NUP62 KRT72 ASCC3 CWF19L2 FAT3 OR14C36 TRANK1 ATG13 PRPF39 SORL1 MED16 RPGR PRKACA CBX2 MTM1 TLE1 GRIN1 IL1RN ARSI CACNA1I TRABD2B ADGRG4 HMGB4 PTBP1 KCNN2 PLCD1 LDLR KCNK12 ANKRD45 FAM174A BAP1 PNPLA6 COMMD8 PCDH15 TMF1 ZC3H12B ACACB BMX PPM1E RTCB PDIK1L ZNF410 SRSF2 SMYD4 ANAPC5 GUCY2C USP47 GABRA1 PDPK1 PTPRT DLGAP4 TBX4 CDIPT CCSAP SBSPON LPIN2 AGO3 MASP2 SLC9A8 CHST3 KRT71 SCART1 GJB3 SPINK5 TGFBI WNT5A NDC1 SYT7 BICRA CRAT CBL PTPN7 CRLS1 KMO AMFR HOXB4 WRN PCDHB1 MOGAT2 DGKK ABCC2 KIRREL2 ENTPD2 JAK1 CDH9 CD44 SLC8A1 BACH2 TMX4 SUPT6H SYT14 PPP1R3A SEZ6L2 AAMP APP NFE2L1 BAG6 SCG2 CCDC83 TRIM34 PPWD1 MAP1B ARNT2 OR11L1 PTH1R HGH1 TBX5 GALNT10 ILRUN XDH BRINP3 APCDD1L WWC1 BCL3 IQUB GPR63 GRIN2B SENP7 OCEL1 ABCC8 IL1R1 COL11A2 PPP4R4 TRIM11 TMPRSS11B TNNT2 GSG1L
Column: 41467_2018_8081_MOESM5_ESM.xlsx-Canine-Unnamed_20
Caption: from 46 primary human mucosal melanoma cases, 65 primary oral canine melanoma cases and **2**  Supplementary Data 2

Genes (1634): FAM171A1 VARS1 BBOF1 WBP4 GDPD4 RENBP TMC2 HCRTR2 OTOG GRM5 KRT13 COL4A4 MBD1 MCC ALOX12 USP4 VPS33B SFTPA1 ERBB4 MCF2 STON2 ANKRD42 SPTAN1 SON SVEP1 ACAD10 ANO2 ARHGAP22 FAM170A ASB12 DNAI3 KCNS2 COL5A2 ROBO1 NRXN1 XIRP2 RYR3 SLC28A1 TLR1 CCSER2 TMEM72 AKR1D1 OR10AD1 A1CF CIMIP2A GALNT17 DRC2 ASAP2 VTN MASP2 CNBD2 ZBED1 YLPM1 DSG4 MTREX COL27A1 SIRT7 PPP1R27 ZNF804B JHY IQCN RCVRN NHS PRR5 DMAC2 PLEKHG5 KMT2B NOS1 SGK1 HMCN1 CDH13 DHCR7 EVC SCN5A ZNF614 NOL4 LRIG3 FSCN3 LHX3 ZZEF1 ABCC12 AGO2 OR2B6 EVC2 MDGA1 ZNF45 DCDC1 MAP2K4 ANKRD13B PTPRZ1 MYBPC1 ATAD5 CTSZ FASTKD1 EPYC ALLC MINDY4 SLC15A2 TPSG1 TRIM26 PPEF2 MPP2 RXFP1 TRPM5 CACNA1B MS4A1 OR3A1 EFR3B MAML1 CFI ADAMTS6 UNC5B WHRN ADARB1 ULK2 CYBB NF2 CCDC183 ADGRE1 SCN1A KCNH6 TAFA1 GRID2IP PCCA ALDH9A1 SCFD1 UGT2A3 SRRM3 BOD1L1 RIBC2 SLC12A7 DACT2 COL14A1 FAM181A ST18 ODF2L LRIT2 ISM1 PNOC LRRC30 BRCA1 PRDM6 CHD5 COL12A1 MYO7B LRBA ZFYVE26 TLR3 SIAH1 CASP8AP2 SLC5A9 PARP8 ATAD1 KLHL4 ABCA5 ARID1A LHX9 SRBD1 GPBP1 KLK15 BCL9 MYO5A ECM1 ABHD2 KLHL32 SPART FNDC1 FAT3 EFHB TNKS OTOP1 ST8SIA6 ZNF227 USH1C CLEC5A POFUT1 FNIP2 PACS2 VSIG10 F8 NDRG3 CCR4 CD163L1 PCDHB3 DSG1 ZFPM2 A1BG GLP1R PAX7 NSMAF FCRL3 NPSR1 OR10G6 COL24A1 PXDN APBA1 MOB1B SLC6A5 PCYT1B ADAMTS9 SLC4A9 GRIN3A ZNF318 GBP6 GLIPR1L2 ADAM32 COA1 NMNAT3 ELF1 F11 MOG CD6 STAT4 TMC3 DHX33 KCNC1 CC2D1B SLC7A13 GARIN1A LARGE1 INTS2 STMN4 CIT SUPT3H RLIM OR51M1 FAM193B CNOT10 AADAC PHLPP2 SLC1A7 PRRG1 GMCL1 HELLS LRRC55 AKNA CACNA1E TREML2 THOC2 KCNQ5 RGMB GPRIN3 ARHGAP44 RBM44 PIWIL2 EXOSC9 SLPI SAMD14 PAPLN PAX8 NCKAP5 AMPD2 SLIT2 NWD1 TRAF7 SNED1 SFMBT2 DNAH8 BNC1 FYB2 CFAP45 HUWE1 IGF1R MASTL BMP1 CDH7 FER1L5 ITGA10 PIRT CA6 PIK3C2B FAM120A PCSK1 GDNF RPGRIP1 SLC25A2 CRHBP TOR4A HCRTR1 SH3TC1 GARIN3 PPIG SEL1L ITGAE STKLD1 ADGRB3 CACNA1G KDM7A VIPR1 EVA1C GBF1 STARD3 ITGB3 FLII RNF112 JAML CC2D2A TET3 NOP58 CASZ1 PLSCR5 IQSEC1 TM7SF3 JAG1 NCOA6 MARCO OGT DCTN1 SEMA3E FMNL3 TLN1 CDS1 DOK6 OR6B1 IL18R1 MYOM2 CACNA1F KSR2 SIGLEC1 PGLYRP4 MYOM1 SH3KBP1 MAD1L1 CATSPER3 GPR179 COL4A6 THRB GREB1 PRKDC COL11A2 LOXL4 LRRK1 MEGF6 SPECC1 ZDHHC22 COL6A3 ARHGAP25 CCDC42 UGGT1 DNAJB2 ALPK1 RAPGEF1 NAGS CYP4F22 FGA TRRAP TSPAN33 TBCEL APOBEC1 ENTPD3 CDH26 BAZ2A HPS5 FCN3 ST6GALNAC3 ASH1L ARMC2 SLC39A12 TRMT44 SLC45A1 TLR8 RALGDS SMCO1 ARHGEF10L PRR14 CADM2 ADAMTS8 CRBN VWF ENO4 PKP1 NTRK1 FSD1 ABCA12 OR7D2 CUBN EFCAB13 MKKS SAMTOR CD19 NLRP12 SNX9 STMN2 INPP5D ADCYAP1R1 CD14 BRD8 POLK KLRK1 CSMD3 HIVEP1 TBX15 TMEM270 ORC1 ENTPD8 ERICH6 CLDN11 MUSK TEKTL1 IFNE PRUNE2 LBP ADAM20 PAX2 GCN1 LARS2 MAN2C1 ACSBG1 CARNS1 PIK3C2G HK1 ASIC4 DCC FAM91A1 MACC1 SNAP29 LTBP2 OLFM2 CHRM2 SLIT1 CCNT2 SEMA3B LZTS2 SHANK3 CNGA2 UBE3B DNAH7 EPB41L5 B4GALT7 FAM135B PIM2 SLC2A12 PLCB2 SERPINA12 CYFIP2 ZC3H12A IL33R ARPP21 ANO9 ZNF512 IL18BP IGSF1 PPARG HYDIN MAST4 SCN3A RGSL1 LMO7 CACNA1H PDK3 NEB NFAM1 TIAM1 THADA EPO MMP27 GALNTL6 ARID1B EXPH5 CZIB UBTFL1 A2M HEATR5A TRPM2 PON1 SCO1 PCDH17 KRTAP24-1 KLHL13 NYAP2 PYGO1 RBBP8NL CKAP2L HEPHL1 IL36RN EDC3 AOX1 TTLL12 IDUA BPHL KIF24 GLS2 PLXNA2 SLC46A1 CNTNAP4 WDR44 CCDC141 WDR6 LRIG2 ATP10A SCARA5 KRT27 PPBP OR2W1 CCNB3 SI CD22 TMPRSS11F PLEKHH1 HS6ST2 THBS2 ATP4A ACSS3 UNC93A EXOC7 SERPINA10 F13B FBXO16 TIMELESS SACS SLC17A1 ALPK3 URB1 OTOF ACOXL ABAT DOC2A SH3PXD2B MED23 MXRA5 CRMP1 OPRK1 GRIK2 MYO1H BSN NUP210 GPR26 LIPI GPR158 WIPF1 CUL4B SORCS3 TNFRSF11A MAP1B KIF21B MAOA ANGPTL3 STOML2 MC4R MIP CYP2J2 PTX4 SLC13A1 C14orf39 TEP1 RSPO1 SLC43A3 PSD4 ACP4 SLC22A2 CTCFL CDKAL1 SEZ6 HDGFL1 PRDM16 DYRK4 VWA5B1 CTTNBP2NL TNN AKAP1 NFKBID DRC11 PTCHD1 MMP12 PTPRF PRRC2B PUM2 STOX1 KCNH1 CTDSP2 TXNDC11 IL1R2 C1QB BTN1A1 ATXN7 ECM2 GPATCH1 BAZ1A PRDX4 KIAA0232 NLRC3 PPFIA2 UNC5C POGZ ADCY8 PTN PDE4DIP UNC5A SLC52A3 ANLN DOCK3 SLC9A1 GLI2 GABRG2 TMEM215 ALDH5A1 ADGRB2 CFAP276 CA10 ANKIB1 SACK1D SLC38A4 CNTNAP5 INAVA ZNF391 DCHS2 CEP131 ATP6AP1 PKD1L1 TSPAN10 KIAA0586 C6orf118 SYPL2 ADH6 NEUROD4 BBS7 PTH2R FBXO39 ABCA13 WDR27 LAS1L MTTP TNNI3K KATNIP CCDC22 TNFAIP3 PRSS58 NIBAN1 CCDC80 ANK2 DOP1A CCDC50 ADCY4 SEC31B WNT7A SIPA1L2 HNRNPK USH2A TSHR JADE3 ACD MID2 ABLIM1 POMT2 PADI2 RGS13 RAPGEF4 CDHR4 INA PRKD1 VPS13A MYH7 ADCY10 TBX18 SERPINI1 FLNA FGG DSN1 CFAP58 TMEM253 HNMT TXNRD1 CNGA1 DAPK1 PDLIM2 ANO3 DNAH3 TBKBP1 CHD7 SCN7A LHFPL1 ATP2B4 KCNJ15 COLQ AFF1 LRFN5 FANCB TGFB3 PROSER2 VWC2 TMPRSS4 P3H2 RET MTR PLCL2 TUT7 COL8A2 RBCK1 PTPRD GOLGA5 MEOX2 TMPRSS11A OR9A2 CHERP TMEFF2 GPR20 JAKMIP3 LTBP4 ADAD2 MPO DDX4 ABCC1 SYNE1 KCNJ1 GPR156 SETD2 DENND3 C1R COL4A3 SLC14A2 TMEM94 NRAS JAKMIP1 FGF6 INTS6L PREX2 SAMD9L TARS3 FAM184A CARD10 RBM46 ZBTB32 TTN RIMS2 CNTN1 CDH8 TBC1D1 BMS1 RNF38 USP47 BRAT1 SLC12A3 ALPK2 CSMD1 ANXA7 HVCN1 P2RY2 TG UBE2J2 TSLIG3A EXOC6 HCN3 UMODL1 KMT2A L1CAM CD1D PTPRQ FRAS1 HDAC7 GRK5 PKD1L3 OCLN ADGRL3 SLC9A6 MAGEB10 VBP1 NR2E3 FRMPD1 B3GALT2 SAP130 RRBP1 ARAF PLEKHG4 FOCAD LGALS12 PLXDC2 SEC16B C19orf18 ZNF74 ZBBX CFAP44 CLCN1 MYT1L PTPRM RFTN2 CD69 MTMR3 GRIK3 ITGB2 DNAH10 CORO2A ZNF521 AKAP6 CPED1 NLRP3 MYRIP SLC25A53 PCNT DACH1 SPINK6 SLC6A2 MCTP2 OXR1 LPXN PRKAG2 NTRK2 LCT SCNN1G ABCA4 ERMP1 MSH4 ZDHHC12 PIPOX LEPR POLA1 MGAM BTRC PSMA6 PLCB1 DCAF5 DCSTAMP SLC5A11 SCUBE2 KRT76 CA2 PNLIP OPLAH PAPSS2 DCLRE1B TTC9 DGKI SACK1F DQX1 SPACA1 SGSM1 DIP2A SLC6A4 USP34 OR56B4 MYO5C TRPV1 SULT1E1 TSPAN5 NALCN CHRD C2CD5 ASTN2 C1QTNF1 SPTBN2 SEPTIN10 CEP135 COL4A2 DOK2 SLITRK6 PLCH1 ANXA10 AIM2 WFIKKN2 WFS1 MAP3K15 MYO18B OR10J1 SLC26A3 KMO OBI1 MSTO1 SEMA5A DCXR NUP160 RTN4RL1 TMEM184B AADACL2 PITPNC1 ARFGEF1 SLC16A7 PRMT5 MYT1 OR51G2 SEMA6A NOL6 TCTN1 KPTN THSD7B CES2 IGSF10 MPP4 ABCG5 HYAL3 OR52B6 SLC22A23 KRT23 OR4K15 KMT5C TFE3 CLIC5 TNR TRIM55 HDAC6 CHGB IKBKE PRDM2 GFRAL DEPDC5 CEP70 ITGA2 RDH13 TTLL11 YBEY TTC21B RNLS MYCBP2 LRRC59 URB2 EXD3 HTRA1 PADI1 SLC26A9 VWA3B CACNB2 BCAN C4orf17 TAS2R9 MKX H6PD ABLIM3 TAS1R3 PPP1R3A LRP4 COL9A1 SMPDL3B BPTF TTC28 EP400 IL20RA MEIS3 SMARCA2 PCLO GABRA1 ROR2 SLC26A7 TLR2 OR1Q1 C17orf78 ELK1 MUC15 RERGL STAT2 NFATC4 CACNA2D3 SLC44A4 CCDC187 ARSH MED12L WWC3 POLR3A GPC3 LCN9 PTPRK IMPACT WNK2 ABCA9 FGF12 DNMT1 IPO4 PYGM MED12 IL34 OPRD1 TYK2 SPP2 MYH8 XPNPEP2 SYT14 MYO7A COL11A1 SETD1B GRINA PDZRN4 COL5A1 PLA2G4D LAD1 CHAF1B GPRC6A HSPA12B CEP250 CCR1 ATP13A2 DSC3 TRAF3IP3 ART3 NUDT12 ARMH1 SLC23A3 TACC2 C8A WDR17 USP36 MYH11 MMP1 NLRP14 AIFM1 TMPRSS6 SCN4A NAP1L3 SH3RF1 ITIH1 SRRM4 OR6K2 DTX1 CDK5RAP2 SPTBN1 PTK6 NYAP1 MYO5B TSC22D1 MTF1 SNTG2 PDE1A FKBP8 GAK PSMB1 PDE10A PRIM2 DDX59 PARD3B CCDC110 LRRC4C EP300 ROBO4 SDK2 SLC34A3 ARHGAP30 ACP5 KCNH3 GGA3 OTUD7A CDH12 PDGFRA BRSK1 ZCCHC12 ZNF292 SLC22A1 STK11IP DNAH2 ZNF135 UBN1 SPAG17 NLRP1 BPIFA2 RPL36A-HNRNPH2 DOCK2 EIF3B TCF4 ARHGAP35 RAB39B DCLK1 TENM3 ADAM28 PCNX1 YBX3 DPYSL4 CSDE1 XPO4 ZFHX3 ZDHHC9 TMC5 HHLA2 AAR2 HS3ST3A1 TRAK1 FOXI1 COL7A1 DUSP12 TMEM184A CDH18 DYNC1H1 NEMP1 GABRA6 IL5RA MFSD2B NDST4 CD40LG EBF1 USP9X PTPRH GCM2 DGKG MN1 GLI1 SPINT4 OR51A7 STAB2 ARAP2 VPS37C MYOF SSTR5 METAP1D KCND3 ABCB1 CLSTN2 KLHL1 IFIH1 ST7L BCL3 RYR2 ST6GALNAC1 ATG7 SLC6A11 CTTNBP2 SLCO5A1 ERMAP RAG1 SRPK2 SCN11A AFP CTNND2 ATP5MC2 RIMS1 CRB1 TSPEAR LRRC7 FLI1 ADCY1 CTNNA2 FAT4 NLRP5 TBC1D8 GUCY1A2 DPPA4 IRS4 SV2B STS TMEM181 HEATR1 HSPG2 PCDH1 SLC22A6 CNTN5 MGRN1 SAMD7 CD109 NBAS SLC22A15 P2RX3 TRIP12 DEAF1 PODN EGR1 EZH2 HSCB CDO1 INHBC NES PCSK6 PIK3CB ASTN1 LRRK2 HMGB4 NCKAP5L SLTM INTS10 CDH19 DYNC1I1 KRT12 LTA4H ADCY9 HOXA2 GRIK1 CDC42BPB MYH1 EPHA6 AFF2 BAG6 MRTFB PTGS2 PHEX MROH2B GALNT3 PYGB CAPSL TREM2 OR5I1 GRIN2B EFCAB12 PDZD2 RRM1 FMO3 ITGAM SYN1 ZNF182 PNMT CASP14 EPHA3 ALG13 SLC9C2 CD226 AJAP1 HHIPL2 IRF1 SREBF2 CSMD2 KLHL30 SERPINE1 ITK MCF2L AKT1 FGFR1 HTR4 PALD1 VEPH1 TSKS NCEH1 DLGAP2 MAN2B2 ENTREP2 DSE SSRP1 RALGAPA2 VSTM1 ELF3 GTF2I CDH20 DPP4 FBXL7 DPT EPG5 ANKDD1A LRP2 PSME4 SMC2 GRIN1 PGLYRP3 MIIP GSE1 HOXB13 GRM3 ARL6IP6 GPAA1 ANGPTL1 PMFBP1 CDON WAPL NEFH PIEZO1 THY1 KCNK2 IQGAP3 SAFB TNFRSF21 CBLB DNAH5 TSPOAP1 FGF13 SIN3B OR51S1 GDAP1 PKP2 SEMA3G KPNA7 SPEF2 RRAD KBTBD6 FCAMR ASB16 CATSPERE LAMC3 PPFIBP2 NOTCH3 GALNT5 SHROOM4 GPLD1 COL1A1 ABCC8 CWC27 OR6A2 PLCG2 CTDSPL2 DSG3 POF1B PRF1 SLC17A8 UMOD MAP3K9 TKTL1 SPO11 EXOC5 CACNA1C NPNT TNFRSF8 CDH9 CCDC70 NPAS4 C1S ZAP70 MYH15 SETBP1 COL6A2 GAD2 NUGGC BECN2 MECR MPEG1 EIF2AK1 CNOT1 TBX19 FAM194C GAS2L1 APCS SPHKAP CDIN1 PCOLCE2 ALDH1A1 PLA2G3 TSTD2 DBF4 YARS2 CACNA2D4 CHST4 AKAP9 ADGRD1 ARAP1 IKZF1 ZC3H13 CTR9 SYNGR3 TENT5D IL23R NPY1R CAMK1G TGFA FAM117A NANS SLC4A10 CGNL1 CALY CNTNAP2 URI1 SETD3 PRPF40B PCSK5 GTF3C2 MANBA NLN GABPB1 RAB6B C1QTNF7 LCA5L ZNF202 JAK1 SLC22A24 PEG3 SLC4A7 ZNF250 ACP7 KIAA1549 NRAP LOXHD1 ATP8A1 CD5L PRELID2 PI4KB HAL CHAMP1 ZNF516 FREM3 ZNF175 PKHD1L1 SLMAP ZFP2 SHCBP1 EDIL3 CEP104 ATF1 FXYD1 TUBGCP5 MROH1 HHIP GRM6 MAEL PRDX6 ME3 MYO1A SLC26A4 AMER3 HCK FGD2 KMT2E MEIS2 TENM1 ITIH2 FILIP1L NCCRP1 PKD2L1 TECRL ADGRV1 HABP2 MAP2 TLR7 MITF CWF19L1 TRPM8 FZD10 B3GNT7 DIPK2B HORMAD2 GRM8 SPACA3 SNX20 AHI1 GALNTL5 TUBB1 PER1 ZNF786 ABCD4 TBC1D22B TSHZ3 RICTOR ITPRID2 GPR37 TCF20 ZBTB4 SIPA1L1 MEGF11 CELSR3 TIAM2 IL7R CORO6 CAMK4 DCHS1 TEX52 PLXNA3 BAG3 EXT2 NFRKB PHLDB2 TRAP1 ADPRM LCP1 CCDC27 KCTD13 FNDC8 SULT2A1 UNC79 MCF2L2 VSTM2A SH3BGRL DMGDH EFHC2 ATP11C ZNF618 RXRG PLXNB2 PDE8B NME8 PTPRO RTL5 GATM APOB MPZL3 KCNV1 PPIP5K1 ADAMTS4 TMC8 CERKL MTMR12 LRRN3 SLC5A12 GPR139 SERPINA7 FOXJ2 SLC38A5 TLE2 FGFR2 NEO1 ESRRG ZFP64 L3MBTL1 JCAD PLCXD3 PXDNL PIK3CG PTPDC1 ADAM18 ARMH3 ARNT OPA1 PHB2 PDE6C GALNT16 TNS3 SAMD9 PID1 DNAH17 APOBEC4 SCN10A FAM124A SPINT2 DOCK10 BRWD3 KIF9 TP63 STRC BAAT DNM1 DLGAP4 TRANK1 CEP89 ABCC2 ARHGEF11 CLDN8 KNSTRN SBF2 POLR2B MAP3K19 SLC27A6 CACNA1D GRID1 EFCAB5 KIF19 WEE2 LRRC40 IGSF9B TTC34 SLC24A1 CAMTA1 NCOR2 CDHR3 SYT6 TMEM132D RGMA EPB41L1 CABIN1 FOXRED2 CAVIN2 PTPN14 USP29 RYR1 HIF3A DCTN2 GALNT14 MSANTD2 KDSR PRICKLE1 GJA10 HK3 MAPKAPK5 SATB2 KLHDC8A DCDC2 MAGEE2 DTYMK NFATC1 TOP2B AWAT1 PYROXD2 ARAP3 COL9A3 OR2A5 FAR2 ATP1A4 ZBED6 LMO1 TDRD3 MUC5AC TIMP4 TMEM200A KCNQ2 TRABD2A CCDC190 PIK3R6 GTF3C1 ADGRL4 CCDC158 PLD1 CCDC146 MOB3C UNC13D PRRC2A EXOC3L2 CPXM2 ZNF234 TRIML1 PAPPA DPP9 SYT10 GPD2 TLE4 CNKSR1 LRRC71 TRPC1 INF2 MINAR1 ADAMTSL4 KRTCAP2 MSTN TKT STEEP1 KIF26A SLC24A2 KLHL15 VGLL3 EFR3A ALDH3A1 TRMT6 STK26 GABBR2 TMEM266 DKK4 PLEKHG6 TFAP2D WNT2 HOXD10 QRICH2 EGFLAM AKAP4 CRTC2 PTPRT ITSN2 DDX60L ERN1 CAPN15 PADI6 ZFHX4 NUP35 SLC9A5 RIF1 PIK3R1 G6PC2 CAMSAP3 NPHP4 PFKFB2 ATN1 VARS2 MED6 SCG5 AKAP17A SUN2 GPR132 RNF157 OR51V1 CFAP251 OR8S1 SAXO1 LRRC3C
Column: 41467_2018_8081_MOESM5_ESM.xlsx-Equine-all_other-Unnamed_20
Caption: from 46 primary human mucosal melanoma cases, 65 primary oral canine melanoma cases and **2**  Supplementary Data 2

Genes (79): MTOR CD79B NCOR2 RET POU2AF1 PTPRB TRIM33 FOXR1 PRDM16 CARD11 CARS1 POLE ALDH2 FANCA FLI1 HRAS CASP9 SDHB LEPROTL1 KCNJ5 CANT1 NRAS CBL ARHGEF12 CDKN2A SDHD PAX7 MDM2 ATM NRG1 CBFA2T3 RPL22 RAC1 KMT2A BUB1B SH2B3 SKI PRCC ZBTB16 GATA3 SRSF2 SPEN PMS2 ARHGEF10L RNF213 DDX6 HNF1A SEPTIN9 B2M CHST11 DDX10 BCL9L CLIP1 PAFAH1B2 ACKR3 KLF6 BCL7A PTPN11 ASPSCR1 TNFRSF14 FGFR3 CCND1 USP44 NOTCH1 CAMTA1 DDX5 TBX3 H3-3B RECQL4 PRDM2 ZCCHC8 NTRK1 NUTM1 SETD1B WRN AXIN2 KNSTRN PRKAR1A LARP4B
Column: 41467_2018_8081_MOESM8_ESM.xlsx-S_Data_5-Unnamed_12; 41467_2018_8081_MOESM8_ESM.xlsx-S_Data_5-Unnamed_13
Caption: in focally amplified region from GISTIC 2.0 analysis with q-value = 0.11 (Supplementary Data **5**)  Supplementary Data 5

Genes (21): NRAS BRAF RAC1 TP53 SF3B1 EIF1AX NF1 DDX3X KRAS ATRX PTEN HRAS CDKN2A CDK4 PPP6C MAP2K2 RB1 KIT GNAQ RASA2 MAP2K1
Column: 41467_2018_8081_MOESM6_ESM.xlsx-Orthologs-Fig_1-Unnamed_3; 41467_2018_8081_MOESM6_ESM.xlsx-Orthologs-Fig_1-Unnamed_4
Caption: gene symbol and obtaining orthology relationships from the Ensembl database (release 91) (Supplementary Data **3**)  Supplementary Data 3

Genes (19): TP53 KIT DDX3X NF1 RAC1 MAP2K2 MAP2K1 RASA2 KRAS RB1 ATRX PTEN BRAF SF3B1 EIF1AX NRAS CDK4 HRAS GNAQ
Column: 41467_2018_8081_MOESM6_ESM.xlsx-Orthologs-Fig_1-Unnamed_11
Caption: gene symbol and obtaining orthology relationships from the Ensembl database (release 91) (Supplementary Data **3**)  Supplementary Data 3

Genes (17): RAC1 BRAF CDKN2A TP53 PPP6C RB1 RASA2 KIT NRAS DDX3X CDK4 MAP2K1 SF3B1 GNAQ PTEN HRAS NF1
Column: 41467_2018_8081_MOESM6_ESM.xlsx-Orthologs-Fig_1-Unnamed_22
Caption: gene symbol and obtaining orthology relationships from the Ensembl database (release 91) (Supplementary Data **3**)  Supplementary Data 3

Genes (34): DIS3L2 USH2A BRAF DSP LRP1B ARAP3 CSMD3 FAT3 MYO18B KIAA1210 TTN TCF7L1 CADPS CSMD2 NRAS SEC16B TP53 SYNE2 GAL3ST3 RESF1 STAT3 FSIP2 NF1 DNAH6 RP1 STRC PTEN DNAH5 DNAH3 PTPRJ BRCA2 FAT4 RB1 ZC3H18
Column: 41467_2018_8081_MOESM6_ESM.xlsx-Orthologs-Fig_2-Unnamed_3; 41467_2018_8081_MOESM6_ESM.xlsx-Orthologs-Fig_2-Unnamed_4; 41467_2018_8081_MOESM6_ESM.xlsx-Orthologs-Fig_2-Unnamed_11
Caption: gene symbol and obtaining orthology relationships from the Ensembl database (release 91) (Supplementary Data **3**)  Supplementary Data 3

Genes (30): STAT3 STRC BRAF TCF7L1 TP53 ARAP3 DNAH3 NRAS PTPRJ BRCA2 CADPS PTEN FAT3 SEC16B DNAH5 USH2A TTN DIS3L2 DSP RB1 ZC3H18 FAT4 CSMD3 MYO18B RESF1 GAL3ST3 DNAH6 RP1 CSMD2 NF1
Column: 41467_2018_8081_MOESM6_ESM.xlsx-Orthologs-Fig_2-Unnamed_22
Caption: gene symbol and obtaining orthology relationships from the Ensembl database (release 91) (Supplementary Data **3**)  Supplementary Data 3

Genes (46): STX17 DDX3X ARID1B CYSLTR2 CCND1 DNAJB1 CANT1 FAT4 PTPRJ MAP2K1 GNAQ SMO MYC MLLT1 TERT KRAS SF3B1 MAP2K2 PRKACA KNSTRN BUB1B NF1 SRSF2 BRAF NRAS PPP6C CDKN2A B2M RASA2 NOTCH1 ATRX RNF213 MITF SEPTIN9 KIT PTEN HRAS RAC1 EIF1AX RB1 CDKN2B CDK4 ARID2 MET TP53 MDM2
Column: 41467_2018_8081_MOESM6_ESM.xlsx-Orthologs-Fig_5-Unnamed_3; 41467_2018_8081_MOESM6_ESM.xlsx-Orthologs-Fig_5-Unnamed_4
Caption: gene symbol and obtaining orthology relationships from the Ensembl database (release 91) (Supplementary Data **3**)  Supplementary Data 3

Genes (44): RB1 STX17 MAP2K1 ARID1B SRSF2 CCND1 DNAJB1 CANT1 NRAS NF1 ATRX B2M FAT4 RNF213 SMO PRKACA BUB1B RASA2 MDM2 SF3B1 RAC1 TP53 KNSTRN MITF CDKN2B DDX3X ARID2 PTPRJ TERT MET PTEN CYSLTR2 BRAF MAP2K2 EIF1AX KRAS HRAS SEPTIN9 CDK4 NOTCH1 KIT MYC MLLT1 GNAQ
Column: 41467_2018_8081_MOESM6_ESM.xlsx-Orthologs-Fig_5-Unnamed_11
Caption: gene symbol and obtaining orthology relationships from the Ensembl database (release 91) (Supplementary Data **3**)  Supplementary Data 3

Genes (39): DDX3X GNAQ RB1 B2M STX17 PPP6C CDKN2A MET SEPTIN9 BUB1B RAC1 MLLT1 PRKACA ARID2 KIT DNAJB1 TP53 CYSLTR2 MAP2K1 FAT4 BRAF ARID1B SMO NRAS RASA2 NOTCH1 PTPRJ MYC CANT1 MDM2 PTEN NF1 HRAS CDKN2B CDK4 KNSTRN MITF RNF213 SF3B1
Column: 41467_2018_8081_MOESM6_ESM.xlsx-Orthologs-Fig_5-Unnamed_22
Caption: gene symbol and obtaining orthology relationships from the Ensembl database (release 91) (Supplementary Data **3**)  Supplementary Data 3

Genes (152): SDHA SDHC NCOA4 PMS2 GNAQ RGS7 PDE4DIP TPR CTCF BMPR1A DDX6 CYSLTR2 CBFB CDC73 SLC45A3 TET1 SRC CDH1 HRAS ZBTB16 ASXL1 WNK2 TERT FGFR1 A1CF STAG1 FAT1 AKT3 ETV1 NUP214 MLLT11 SS18L1 PTCH1 PRF1 MAF FOXO1 MUC4 KAT6A ELF3 IGF2BP2 RFWD3 LMO1 PTPRT CBL TRIM24 ARHGEF12 CREB3L2 MDM4 SPECC1 CARS1 BUB1B TSC1 KCNJ5 TOP1 FH PAFAH1B2 CPEB3 FANCG RALGDS SDC4 POT1 VTI1A ELK4 CCND2 NR4A3 FOXR1 NOTCH1 CRNKL1 AXIN1 CNTRL SET ANK1 BCL6 NFATC2 FANCA ARHGEF10 KIAA1549 BCL9L FNBP1 ACKR3 PLCG1 TP63 CASP3 GNAS CYLD OMD NT5C2 KAT6B XPA RET MAFB LPP NUP98 SYK SMO BCL9 NFKB2 S100A7 SUFU MUC1 MYOD1 RNF213 RAC1 KNSTRN FGFR2 FLI1 LMNA H3-3A KLF4 CBFA2T3 FCRL4 BRAF ABL1 TCF7L2 NTRK1 SALL4 ARNT FANCC TLX1 PTK6 ETV5 ASPSCR1 MB21D2 FAS BRD3 TFRC PTEN PBX1 CDH11 FCGR2B TAL2 ABL2 DDR2 PAX5 CCDC6 ZFHX3 SIRPA KMT2A MGMT TNC SND1 PRCC PPP6C CYP2C8 PRRX1 PTPRC HERPUD1 MAP3K13 EIF4A2 CARD11 FANCF TPM3
Column: 41467_2018_8081_MOESM9_ESM.xlsx-Human-Unnamed_11; 41467_2018_8081_MOESM9_ESM.xlsx-Human-Unnamed_12
Caption: in each species, which were then compared (see Methods and Supplementary Data 5 and **6**)  Supplementary Data 6

Genes (40): SKI LCP1 RNF213 DNM2 ISX HIP1 GLI1 KNSTRN SEPTIN9 DDIT3 SMO USP8 VAV1 PRDM16 AKT1 STAT6 BUB1B CDK4 CD209 WIF1 GRM3 NAB2 CYSLTR2 MYO5A TNC LRIG3 SMARCA4 MLLT1 CALR CUX1 KEAP1 PRKACA SRSF2 TNFRSF14 DNAJB1 CANT1 MYH9 RB1 MDM2 B2M
Column: 41467_2018_8081_MOESM9_ESM.xlsx-Canine-Unnamed_12
Caption: in each species, which were then compared (see Methods and Supplementary Data 5 and **6**)  Supplementary Data 6

Genes (17): TRAF7 BCL3 CBLC MEN1 QKI TSC2 ARID1B PRKACA MLLT1 HRAS NTHL1 CEP43 EZR ESR1 TPM4 CARS1 DNAJB1
Column: 41467_2018_8081_MOESM9_ESM.xlsx-Equine-Unnamed_12
Caption: in each species, which were then compared (see Methods and Supplementary Data 5 and **6**)  Supplementary Data 6

Paper: PMC6341101
